Source: Rummagene, which extracts columns of genes from supplementary tables. Genes are given as human symbols even where the study used another organism, and not in the table's order.

Genes (14): ADIPOQ CCL11 CCR7 CSF1 CSF1R HCK IL1B IL34 ITGAM ITGAX MMP11 MMP9 PTPRC TNF
Column: v1.xml-Table_5-Protein_symbol

Paper: PMC12049000
